Paper: PMC1156890
Gene lists read by software from the paper's tables and supplementary files (Rummagene). Names were converted to human gene symbols, whatever the organism studied; row order is not kept.

Column: 1471-2164-6-75-S1.xls-sig_in_both-Symbol; 1471-2164-6-75-S1.xls-sig_in_both-Symbol_1; 1471-2164-6-75-S1.xls-trimmed_w-barcode_key-Symbol; 1471-2164-6-75-S1.xls-trimmed_w-barcode_key-Symbol_1
Caption: to log10, then used for the calculation of Z scores as described [22] [see **Additional file 1**]  Additional File 1Cheadle et al – BMC Genomics – basic data 05-27-05.xls, contains all original data (normalized), significance testing, and barcode assignments  Click here for file
Genes (1664): AOC2 CREM PRKCSH PPP1R1B HTRA1 ST6GAL1 ANGPT2 NAGA MYCN MMP1 IKZF1 KIF1A FBLN2 PIK3CA RAG1 LTA CBR1 SGK1 RARG PTPRA UQCRFS1 RCVRN NRCAM PITX1 GRB2 BMI1 TSHR RAB2A CCL11 CDK9 METAP2 CDC27 MPPED2 CDK6 CD9 GTF2H2 RAC3 RIT1 COL6A1 RHOD TFDP1 CASP7 RPS6KA1 PSMD2 IDI1 GABRA2 RPS6 NFKB1 SEMA4D MAP1B PDGFB MDM2 MAPK8 CDH19 PASK EPO IL1B SRF KCNK1 PAX8 POLL PAPSS1 SKAP1 GADD45A RXRB SERPINB9 IL1R2 CDK2 MDK OPRK1 JUNB CLNS1A COX17 UBE2C TK2 CRH ERBB2 GTF3C5 THRA GTPBP6 PON2 GTF2H1 PSMB1 HLA-DQB1 GABARAP SSRP1 GCHFR DGKA TFE3 GFRA1 PLCG2 GMNN S100A9 COX7A1 LITAF NHERF2 DUT MAP2K4 GSS COL10A1 CLK1 ATF6 PPP1R7 PTPRG LTB SRSF10 HSPB1 TSPAN3 DRG1 AKAP1 GCN1 ABCB4 CCND3 TNFRSF25 PTPN9 GRIN2A EPHB3 CNGA1 SCAND1 PMVK FPR2 RPP30 PTPRN CDK8 NFIC TYRO3 PTPRJ CSDE1 GPSM3 RPS25 RPL27A SRP72 FGFR2 NMI PDGFRB ZNF207 UCP1 RXRG TANK FAP C4BPA GNL1 ICAM3 UBE2L6 TOMM40 CSPG4 RLF FGR IL10 SQSTM1 LUM CDC25A PRIM2 RAF1 P2RY6 ERCC4 IL12RB2 DEFA5 MTF1 NTF3 JUP DNPH1 DDIT3 PPP1R12A SRSF3 DAPK1 HSPA1A GABPB1 TXLNA CEBPE MYBL2 CGRRF1 PPP2CB NRAP DDAH1 PDE4A LAMC2 IQGAP1 HLA-DRB1 AGTR1 UBD CUL3 DAB2 FSCN1 PSMB7 CFP ACP6 GFAP TOR1A POU2F2 NR3C1 CD59 CAT ID3 TIE1 NR4A3 MID1 KAT5 CYP2E1 PEA15 PREP CAV2 ERBB3 MARCKS BAK1 PPP1R10 HMGCR AMD1 STK25 TAT WSB1 HLA-C GTF2I SSR1 PDE7A KLF10 GSTA2 EFNA5 COX7C NKX2-1 SMN1 AIF1 MERTK PTPRK NCOR2 CCL3 TNFRSF10B RPS6KB2 UNG IGFBP5 DUSP10 SPP1 FPGS EML1 GGT5 HNRNPM ADGRE1 HMGB2 GYG2 MSI2 BIK BCL3 CYBB MDH2 MAP3K5 TNF MYBPH DEFB1 SMAD1 SCYL1 LANCL1 ORC3 SP3 SLCO1A2 CS MAPK6 RGS4 CLIC1 FLI1 PPP5C PLD1 PPP3CC NCF4 PCDHGC3 SMC3 ENO1 STAT5B DHX9 HRH1 CDH6 FRK FOXJ1 MGMT TNFRSF6B USP8 BUB1 FGFR1 KIF3C NME3 ANK2 NRAS CCL7 FABP5 GABPB2 USP6 GSN PLK1 ALDH3A1 PRLR IL10RA PLCL1 IL5RA DDR1 DUSP11 SULT1A1 ABI2 NOLC1 SLA CYTIP SDHD RPS19 SLCO2A1 ADORA3 BCL2 BRCC3 COL15A1 TNFRSF1B TEAD3 CDK18 TPR VIM CYP4B1 CAPG LMNA SYT6 GADD45G TP53BP2 EDN1 MLH1 DRD5 CDKN2B COX6C HERPUD1 PRKCB CHN1 SOCS1 NREP IRF2 MEF2C MAP3K11 APEX1 F2R SLC11A2 INPP5E MATK TRAP1 CSRP3 CCNK FASN PPP1CA BNIP3 FLT4 ADAM9 ITGB7 PSME1 DNASE2 CSNK1G2 ITGA5 SRC PSTPIP1 SH3BP2 TRAF5 NFE2L1 EP300 EDNRB ACVR2B AMY1A BIRC5 ARAF TNFSF4 GRB7 BCR ZFP36 ENTREP3 ISG20 NINJ1 RCAN1 ADAM10 BCL2A1 RYK ABCC4 PRKAG1 IQGAP2 PPP4C SULT1A3 TNFRSF10C BTK MT1H NR0B2 MBP LTBR P4HB BTG2 PRDX1 SP1 NAPA RAB6A PDAP1 ADRB2 RBL2 GIP GABRG2 CHUK ZMYND8 TGFBR2 PTP4A3 FGF3 CALD1 ARHGAP29 PRDX3 GAK BECN1 POU6F1 TNXB OS9 PSMA1 PPP2R5A CDC25B RIT2 FUCA1 ME2 ALKBH1 CAV1 NEFL TK1 AQP1 ACTA1 EPHB1 NUP88 FMO4 ALOX12 PTEN MRPL12 TOB2 CD47 NUTF2 GTF2F1 FOSB UBE2B TUBA4A ATXN10 MAP3K4 GNG5 PPIF ACVR1B TCEA2 PDIA3 POLD1 DUSP5 PSMB6 RORA GRIK1 ERCC5 LCAT FOS TXN2 MAPKAPK2 NR1D2 RANBP9 EIF2AK2 HSPD1 COX5A HSPA4 GATA1 HSPH1 CTNNAL1 ITGA9 CTNNB1 PPP1CC ACOX1 AMPH FMO1 EFNB2 IGF1R PTPRN2 FGFR3 FGF6 PTGS2 NOAZFP DDB1 IL12A NNAT PTGER2 ADH5 HGF MAOA E2F1 FXN ABCB11 VEGFD SIVA1 PAPPA COL3A1 IGFBP3 ST8SIA1 RPS6KA3 SLC25A12 POU3F2 COL11A1 SLC16A1 ADAR THBD MAP3K10 FZD1 MAP4K5 CCNC ADH4 NET1 PLD2 PTK2B C3AR1 BRAF PHLPP1 UBE2N NFKBIB DAO KDM5A CD4 INPP1 ITPRID2 CLIP1 GOT1 PTPN13 CCT2 BSN HSD11B2 CKMT2 RPS6KA5 SUPT3H ENPP1 SLC25A40 RAB11A GCLM CLTB GABPA LATS2 ARID4A POU2F1 TMSB10 NTRK3 LPL PTK2 CD40 PDE1A VRK2 RAB3A CD1C PTK7 USP4 NFIX SLC26A3 FAF1 CDK5R1 ZBTB43 CD28 YWHAE SYNJ2 CALR DYRK3 CCNA1 ITGB2 REPS2 SMAD3 TUBB1 FXYD2 G3BP2 PRKDC OGG1 FKBP1B FGFR4 TM2D2 PCSK2 ERGIC3 DBH GRIA1 CDC20 WNT5A MYC BAX HMGCS2 EPOR EPAS1 CXCL13 FBL E2F2 CDH12 XRCC2 CRYAB MYB IGFBP6 CDC42 BLVRA ITGA4 SHROOM2 DYRK1A UBE2V1 IL13RA2 JUN ID2 ITGB1BP1 PSEN1 GNA15 HOXD3 CRHR1 CXCR2 CCND1 CDKN2A USP14 PDYN SPARC NPM1 IL6 ENPP2 HIF1A IRAK1 DRG2 COX6B1 PDGFA PDE1B DEDD HLA-DRB3 RFC4 LOX GNB1 ATRX EEF1G BCAT2 ENTPD6 NDUFB7 RAB5A EIF3L LIPC GATA4 EFNB3 COL6A2 CREBBP ITGA2 GDF9 DRD2 TAF1 HSPA5 WNT5B ACTC1 COPS8 SRP68 CDC6 APOE SDC4 CDKN1B PPP1R8 FLNA BDNF DAXX SERPINH1 CSNK1E RAB9A HSPBP1 RAB5C INPP4B CNKSR1 PGK1 SFPQ CXCR6 SRPK1 RALA NME2 ABCF1 IL2RG SLC6A4 WNT6 MSMB CD79A GLRX SGCD PRKCI RECQL4 CBLC SYT5 GATA6 GC CUL5 IFNGR1 GRIN1 MAP3K8 CCL14 CNTNAP1 UCP2 COPS5 SOX4 POLB MYL9 IL7R KCNA1 IGF2 PGAM1 PTPRE MIF ENPP3 NRP2 TNC IL27RA CASR PRDX6 COL14A1 MECP2 CSF1 RAP2A RGS12 CASP9 XRCC3 CXCL1 RAB21 NPTXR TCEA1 TCF15 MNAT1 BIRC3 PKD2 HMBS PIP4K2A ARL6IP5 CDH8 TEAD4 ITGB4 APP ZNF32 PRL TSPAN8 ANK3 HRAS ITGAV CRIP1 PSEN2 EPHX2 ITGA8 RB1 CBX3 ACO1 PLCB2 MCL1 PTPRU DPP6 SST CCND2 SS18 SP100 RAD18 DNM1 LMTK1 DECR1 H2AZ1 KCNK3 XRCC5 PAPSS2 RPL7A EPHA4 FKBP2 PTPRZ1 FAS PPP3CA CCL21 JAM2 GFRA2 CDH1 LAMP1 FBP1 TNFRSF8 CDK3 SFTPC ADORA2B GAS6 CHRNE MMP7 CTNNA1 JAM3 APOD CSF3R EDNRA GTF2H3 IMMT IL22RA1 E2F3 CLK2 EHD1 CISH TERF1 GSTM4 RRAD MAP4 POLRMT TNFSF12 CYP19A1 CCNB1 GSTP1 CYP2D6 TFDP2 EPS15 ABCC8 MADD PRKCD ERCC3 DNAJB1 CDK7 HCK RPL10A STXBP3 HIVEP2 JAK3 MMP14 CRYBB1 RIN2 LAMB1 RABIF FGF4 PPP2R3A IL5 HOXA1 NAPG MSH2 BRCA1 PPP1R1A MORF4L1 SKI MPG INSR PTP4A2 KAT2B TNFAIP3 PDIA4 COL2A1 HSD17B10 E2F4 PPFIA3 CASP3 DUSP14 ENO2 CYP11B1 PGR MINK1 BRF1 PON1 IRF5 GDF10 KAT6A DYNC1I1 VASP EMP3 CX3CR1 GSR SERPINA6 PCDH1 MCM5 RAC1 STAT6 IMPA2 BCL2L2 NOTCH4 GPX2 NCK1 TPMT CD86 ERCC2 MAPK9 TTLL5 OXTR ZFYVE9 PXN CD44 IGFBP1 STK3 SREBF1 PRKAR2B SOD2 AKT2 NR1I3 FASTK DGUOK TXN TRADD ODC1 PPP4R1 MARCO NOL3 EDN3 ZFP37 KARS1 FTH1 CHRNA1 RGN ACO2 EZH2 CALM1 MTIF2 HMOX1 VAMP2 RABEPK ITSN1 PMPCB CNR2 EZR VAMP4 RIPK1 RCAN2 GTF2IRD1 TWF2 NQO1 GPNMB KIT CCL2 TAGLN3 MAPK10 HIVEP1 CD180 GGCX PTGES TP73 RPL23 NGFR KCNB1 CDKN1C POLD2 RARB ATP7B TGFB2 TNFRSF1A GRM3 GJB1 FGG LTBP1 PGLS SNX1 DLG4 ZNF358 GTF2E2 SMAD2 RUNX1 RAB11B OLIG2 MAP2K2 MAP2K6 PDE1C PLAGL1 TNFSF10 VARS2 HTR6 HLA-DOA MMP15 MYLK NSF CPS1 VEGFA ITGB3 NR2F1 DYRK4 PTGDR LONP1 CEBPB ACTR2 KHK TRAF3 CDH17 ITSN2 EPHA1 CDKN3 CNR1 CD68 PTPN11 MCAM CCR1 LDLR CR2 MT3 TAF9 DDX1 FGF1 C5AR1 CLGN PRDX4 MGAT3 IL24 ATP5PF PRKAB2 CD69 NR2E1 PIK3CG MPST DUSP7 SLC2A4RG FMOD TOP3A ELF2 DPF2 NR5A2 GP2 GSK3B LAMA3 LAMA2 POR ATP5F1B GDF15 CARTPT NEFM EPS8 DCC STK10 DLK1 CSE1L CSF2 PEX6 SPEG UPF3A HSF4 PTMA PTN PENK SULT1C2 GPS1 IGFBP7 STAT2 HAX1 CXCL9 GZMK CLEC2B EPHB4 IRF1 GPD2 CCL5 ANXA5 PPP6C SCD SYK IRF6 ASAP2 WEE1 HNRNPH3 CBFB ATF2 STAT4 ARHGEF1 CCL19 TJP1 CD27 GNAL DOCK3 ACYP1 ENTR1 ESR1 GBP1 MKNK1 HTT H2AX FDX1 CHL1 HLA-DPB1 FGF5 PSRC1 WNT4 GRIN2B PMS1 CRABP2 UBE2A NEK3 MFAP2 ITGA7 PKIA FOSL1 MVK GDF1 CX3CL1 CASP4 PCK2 SH3GL3 CTNND2 NFATC1 PPP1R2 ABCD2 CASP2 FANCG AKT1 HNRNPUL1 CDC7 IGFBP4 IVL SMARCA5 HINT1 ID1 MFN1 CASP1 DPT NOS3 RECQL SLIT1 MAP3K14 NEK1 HMGN1 SPRY2 RPS6KA4 VTN EGR1 LEP GABRB1 CFLAR KCNJ4 PRKCZ FLT3 PROX1 UBE2V2 VPS52 AURKA PFKP RAC2 EGF BLMH GPATCH8 GABBR1 IL1A CYP1A1 TXNL1 AGFG1 GSTM3 SLC19A1 FBP2 CDK16 IL11RA CALB1 ABCC1 MAP2K1 IFNGR2 WDR83OS GPI MST1R SLC67A1 PLAU CDKL3 TST CDH11 ABR NTHL1 FGF7 RAD50 AKAP13 DLX4 RIN1 MAPK7 OPCML GPLD1 SLC6A12 ITGB5 EGFR TGFB1 GHR SERPINI1 ICAM5 ORM2 PI4KA ARHGEF11 LIF PPARA SSBP1 CXCR4 CD8A TRIP13 PRKCG UCHL1 RELB IRF4 CIT RNF5 CEBPD HOXD4 HSF2 DUSP9 PRKCH PRKAR1B SERP1 PSMG1 HLA-DQA1 IL15 MTM1 TFAP2C OSM XRCC1 ITPK1 SKIL ACOT9 PEX1 CAMK1 MYL12B SNRPE TGFBR3 IL4R SPG7 AP3M2 COX10 CCNF PSME2 RGS7 NFKBIE SRPK2 AFP LIG3 CASP8AP2 CNN1 SAV1 RPA2 POLG2 PDK2 RHOH A2M HNRNPU GPT IER2 FPR1 IL10RB IL1RN AR PON3 PRNP UBE2G1 IRS2 BABAM2 SOD1 ACAA2 HSPA6 MRPL3 SMN2 SREBF2 HSPA13 INPP5B TBCE NFYA CACNB2 TIMM17A MAP2K7 SHC1 TGFB1I1 HLA-A CDK4 MGST2 CCNH MAPKAPK3 IFI6 RFC3 CLK3 PALM CRYGC PRKCA SF3A1 CCL20 PRKACA TIMP1 GNA11 UCP3 MFAP5 MFNG BUB1B PRKAR2A HLTF MAFG TNFRSF10D ITPA CIAO1 CHRFAM7A CAPZA2 AIP MAX CLOCK AP1S1 SOS1 BMP2 ACP2 TAF4 GTF3C3 HSPE1 FGF2 BMP1 MAPK11 HSPA9 PHKA2 PVR NSMAF FN1 NOS2 TFAM ACVR2A TIA1 AKAP6 CHRM1 SULT2B1 RAB4A G6PD PPP2R5C VDAC3 PRKACB ZNF43 MST1 TREX1 ADSL SOS2 BTG3 NFKBIA EGR2 LRRC8C NGF BARD1 GPR19 ROS1 MGST1 DHFR IL23A MYH7 CACNB3 NEDD8 CCNA2 CLDN3 RASA1 PPP2R5B ECHS1 UBTF SH3GL2 KCNQ2 KLRK1 EPHB2 RELN AP1S2 ATXN3 ATP6V1C1 PDK3 CALM3 MET BAG1 GNAS CALU ERF PTPRF MME LIFR NFKBID HTR2B CACNB1 CBLN1 ANXA1 RAN DEFA6 NKX2-5 CYP2B6 COL11A2 TAF12 RPS6KB1 TMEM14C CCNI DAP HEXB RPS8 PPIG MAPK4 GRIN2C XRCC4 CASP8 PTP4A1 PIP5K1C IL7 FBN1 ADARB1 ABCC3 PLCB4 MAP3K1 MAP4K1 PSMC3 DYNC1H1 AKAP12 CYP1A2 HLA-DOB BRCA2 CYP2C9 HMGB1 PTPN1 KRT8 CAMK2D CLCC1 VCAM1 PTGS1 TMED2 ADH6 LGALS7 RHOB RGS5 PRKD1 TFAP2B CST6 HTATIP2 EIF4E ITGB8 ACTB HIPK3 UFD1 CRYGB HSPA2 CD70 CHEK1 CDC25C ICAM1 APAF1 NFATC4 UBE2M LTBP2 SUPT4H1 SLAMF1 TRIP10 LY6E HSPA8 PTPRB SMO SLBP MAP4K2 PDE6D PRKCQ PPP2R2C TNFRSF11A EPHA2 RPL14 TRD CKS2 CYP11A1 PPP2R2B CLU MAFK ALCAM BMAL1 SERPINE1 NR2F2 PHF3 PI4KB HTR2C COL6A3 ITGB1 DNMT3B PAK3 IGF2R TRAF2 MYBBP1A RPL5 ZYX AXL ITPR3 ELK1 ADORA2A PLCD1 ETS2 DEFA1 NAE1 NEK4 SUMO1 KRAS RTN1 PLIN2 SHBG MEIS2 CSF1R CANX SELE HRK BCAN POU4F1 ITGAM NDUFB10 CASP10 SLC10A1 TOP2A PTPRO TOMM34 ALPP GSTO1 NR1H3 ATF3 ITGA1 TARS1 COMT TNPO1 ATF6B APCS SLC25A1 TTF1 ADH1B SELL CYP2A7 IGF2BP1 ITGA3 CDH3 NR4A2 ZEB1 ACVR1 HOXA4 FADD GJB2 HCAR3 LCK RAB1A CEBPA PIK3R1 BMP7 RAD51C CRHBP IRF9 AOAH SOCS2 CDH13 BAP1 MAPK3 PDE4B MOV10 HK1 ENPEP TFAP4 CYP17A1 SSR4 HMGN2 ETF1 SIM2 RBBP4 KSR1 CRYBA4 CCR2 AFDN CSF3 PCM1 CNTNAP2 CHD1 GPX1 CRMP1 FOXF1 USF2 ITPKB STK24 RALB CCT7 CPN1 LYN CIB1 UROS AMHR2 CXCL14 XPC FOXK2 TNK2 MTCH1 CRYM IRF7 HAT1 PTGES3 MAP2K3 ATF7 GPX3 NOS1 ASNS CD24 SNAP23 E2F5 CRADD GRIA2 PDGFRA MAPK1 NLK ORM1 BNIP3L DPP4 GK2 STK38 LAMA4 NR1H4 RHOG PFN1 RANGAP1 CDK11A NEFH UBE2H SLC22A6 GAD2 ENC1 ABL1 STK4 IER3 UBB UGP2 RRM1 STX8 MX2 RXRA THOC2 DUSP8 GNAI1 TWF1 ATP6V1C2 PAK2 KLF5 CDK5 ATM PF4 NDUFS1 ABHD11 JUND CASP6 CLIC3 GABRD HSP90AB1 AIMP1 CFB ACTR3 ERCC6 ITGAL IRF8 NRXN2 ARHGDIG PSMA2 VPS9D1 PEX5 GYG1 ING1 TGFA PTPRR CCL13 CCL23 GNAI3 NDUFA1 GNG10 FLOT1 MRPS12 GRIK2 RGS1 SATB1 RAB40A SDCBP BMPR2 AKR1C3 HSPB3 NAIP CCL8 NR4A1 RRAGB MFGE8 PPP2R1A CXCL2 CREB1 ALDH1A1 CALM2 DSTN KCNJ8 PRKAG2 TYROBP MAPK14 CXCL8 AVPR1A CXCR3 FKBP1A PPP1CB SLC6A2 FH GADD45B HTR2A POU2AF1 CNTN2 NPY1R ABCA4 AZIN1 KPNA1 CKS1B PTAFR G3BP1 PKMYT1 DUSP3 PHLDA2 SLC1A5 DPYSL2 ECE1

Column: 1471-2164-6-75-S1.xls-nc_in_Total-Symbol; 1471-2164-6-75-S1.xls-nc_in_Total-Symbol_1
Genes (542): ITGB7 IGFBP5 ID1 MARCO RECQL BCAT2 GSN NTF3 MYL9 BSN IL12A HLA-DRB1 SELE TGFB2 CCND1 MLH1 PTGS2 NRCAM CCR2 EPHA1 CASP7 EZR RAP2A AIMP1 TRAP1 GFRA1 RBBP4 MSH2 ACP2 HSPA6 DOCK3 KIF3C CDK4 HTT UBTF CD79A PTPRK C3AR1 CDK9 HLA-C CALB1 SNX1 ENTR1 FLNA CDKN2A RAB5A SP1 MYL12B RAD51C CASP8AP2 AURKA H2AZ1 IKZF1 EMP3 BMP2 AOAH CDC25B TRAF5 PHF3 A2M CLU EPHA2 EGR2 GPX2 MDM2 CDH3 EZH2 MAP3K11 CLDN3 EPHB3 MTCH1 NR2E1 PDYN RBL2 CD44 CHRM1 IDI1 SELL PDE7A MAPK1 KDM5A GRIK2 CYP2D6 CCL20 PTMA IVL GYG2 ADAM10 SUPT4H1 HAX1 RORA SOCS2 EFNA5 AGFG1 LPL BIRC3 KLF5 TNFRSF1A CLK3 FGF1 TRAF2 FXN RAG1 CASP9 FGR FASN AOC2 CRHBP PFKP AP1S1 DUSP5 HSPA13 CEBPD RALB RHOH NSMAF HIVEP1 IL1R2 HSPA1A TFDP1 NFKB1 IL2RG SMN1 TFDP2 RABEPK MRPL12 IGF2 CDC42 ACTA1 MADD CDK18 REPS2 CCL5 FKBP1A HERPUD1 FPR1 PTPN11 ARHGDIG TOP3A MAP1B GPNMB PIK3R1 ANK3 TCEA1 TTF1 FOSB ATP5F1B BTK SRP68 ABCA4 IMPA2 CDK2 MAP4K2 LY6E RPS6KA1 LIG3 CALM1 FBL CCL8 E2F3 TRD TGFBR3 CNTNAP2 LAMA4 UCP2 HLA-DQA1 PON3 DPT COL11A2 NFATC1 ITGAV OXTR PHKA2 MAPK4 ERF TFAM NOS3 CD47 PLAU EPHX2 DUSP9 HRAS ACO2 SLC6A2 CREB1 MAP3K1 LAMB1 IGF2R EGF IGF1R PRKAB2 SOX4 MET ITGAM ENPP1 ADORA2A CRYAB HSPA2 RHOD IL1A CEBPB CASP3 POU2F1 UNG SGCD PRKD1 AMHR2 DEFA1 DNPH1 EPS15 SPARC MAPK7 UBE2L6 GCN1 BRAF SLC11A2 SLC26A3 CYP11B1 HTRA1 NR2F2 TEAD3 TXN SREBF1 SATB1 IGF2BP1 CACNB1 TP73 FAF1 CLEC2B PSMA2 PRKCSH PCDH1 CASP8 AFDN AQP1 TSPAN3 MAP3K10 PON1 GLRX MAPK3 FOS HGF IRF5 GRM3 CUL5 NCK1 PTEN RELB SOCS1 RPS8 ADH4 CRMP1 RTN1 STK4 SULT1A3 DUSP11 CDH19 TAT IGFBP3 CSRP3 ITGA2 NOS1 PLD2 CPS1 NNAT IER3 POLD1 HLTF HINT1 DYRK1A MINK1 CCNA2 ATF7 ALPP CNGA1 CD4 HLA-DQB1 ERCC2 MAFK JAK3 ATXN10 SLCO1A2 SFPQ TK2 RASA1 CRADD PROX1 ZFP36 CCL19 SMARCA5 GNAL INPP1 HSPA5 MAP2K3 CACNB3 TPMT DYNC1H1 GTF2IRD1 MFGE8 LMTK1 JUND BNIP3L P4HB IGFBP4 BAX KCNK1 PEX6 TJP1 SOD1 EIF3L CCL14 F2R GATA1 MAX KHK LAMA2 HK1 SLC25A40 RPL23 AMY1A MAPK11 ERBB3 FLOT1 AR SLC19A1 CXCL1 HMGB2 PLK1 SERPINH1 SUPT3H SIVA1 RAB5C CXCL9 MCL1 GAD2 PSME2 ENO2 ANK2 FUCA1 CRHR1 MAPK10 FPR2 HOXD3 JAM3 SQSTM1 CDK5R1 HOXD4 DPP4 NAGA DEDD CD9 RAB1A IL7 GSTM4 BAG1 LYN PSMB1 PF4 TBCE GABPB1 FGF5 APP ENPP3 KCNJ4 CDK6 CKS2 IL22RA1 ATF3 GNL1 HSPD1 NSF WSB1 TNF CTNNAL1 CXCL8 PTPRN2 UPF3A CLTB ZNF207 PPP6C SRSF10 CD1C CYP1A1 IL24 HSPH1 FN1 PLCD1 AKT2 FGFR3 WNT5B PPP3CC ETS2 NR1I3 SRSF3 CXCL14 HIPK3 ACOT9 WNT6 BLVRA GRIN2A DRG2 FLI1 VPS52 POU6F1 PRDX1 DHX9 EPHB1 ZYX PRLR SMAD1 DSTN CRYGC CS RXRG HLA-A TRIP13 ECE1 GRIA2 MAPK6 EDNRB ITGB8 RAB6A PGAM1 PTPRU OGG1 CLK2 NR4A2 ACTR3 SREBF2 ERCC4 MPST HSPE1 IL10RB NR4A3 AKAP12 PTK2 XRCC2 DNAJB1 PGK1 MERTK COX17 PDE4A BIRC5 PMPCB PDK3 POLRMT MAFG HLA-DOB KLF10 ITGA3 PSMB7 CD27 SPG7 ID2 IGFBP1 TNFRSF10C HLA-DPB1 PPP1R8 OPRK1 GNA15 XRCC1 UGP2 CDH12 GC NREP CYP4B1 NOS2 PTPRR RABIF EPHB4 CKS1B TOR1A GTF2H3 PDGFA PTGDR HLA-DOA TGFB1 SUMO1 JUP NR4A1 MAP4K5 IL5 IRF1 FANCG PTPRZ1 RPS6KA5 CD69 GABPB2 TCEA2 CCND3 MMP1 IL1RN IL7R CCL2 ITGB1BP1 CD70 ANXA5 NR1D2 PPP2R5B AP3M2 MYC FADD BUB1 PPP1CA RGS1 ATXN3 ST6GAL1 RUNX1 HSPB3 HMGN2 ITGA4 GTF3C5 LMNA POU3F2 SRPK2 MCAM SCAND1 CANX CTNND2 CTNNA1 CYP19A1 TUBB1 BCR PON2 ITGB1 VDAC3 CDH6 GPT NKX2-1 ITGB3 NAPA SLC25A1 COL11A1 GRIA1 HSF2 IRS2 SRC BMI1 JUNB CSF1 KAT2B SLC16A1

Column: 1471-2164-6-75-S1.xls-nc_in_NRO-Symbol; 1471-2164-6-75-S1.xls-nc_in_NRO-Symbol_1
Genes (1052): HCK CDH11 PPP1R1B DUSP10 PTP4A3 BTG2 UCP1 ITGA9 GNA11 GNAL CRADD HEXB MYLK CRHR1 CXCR3 PPP1CC E2F4 MAP3K4 MID1 ABI2 GNG5 IFI6 E2F5 SFTPC TNFSF12 SHROOM2 GPSM3 PDGFB COPS8 GPS1 GNAI1 GGCX ALKBH1 ICAM1 ATP7B GABRA2 USP14 CBLN1 PDIA4 CDKN3 KIT ARL6IP5 PTN DDR1 SP3 PPP1R10 GNAS LRRC8C ERCC3 SLAMF1 MRPS12 PPFIA3 RPP30 GADD45A POLB MAP4K1 ME2 PCK2 LDLR ITGAM HRH1 TCF15 DYNC1I1 PPP2R2C TGFB2 EDN1 IL10 BIRC5 FPGS IL12RB2 FGF3 HCAR3 CYP2B6 CEBPA KAT2B BCR G3BP1 NLK FGF6 PTPRN FBP2 IGFBP1 CDK7 ACP6 RELN CSNK1G2 HLA-DRB3 ABCC1 IRAK1 DBH DDIT3 TOB2 GBP1 KSR1 COL15A1 C3AR1 PLD1 ERCC2 RGS12 GPX3 UBE2G1 KRAS PPP5C ENTREP3 NOL3 CD59 EPHB1 SLC10A1 POR CD44 KAT5 XRCC4 CDK5 POU6F1 E2F3 PTP4A2 PRKAR1B GATA4 CCL11 GPX2 CCNA1 ATF6B SRSF10 FPR1 AXL PSMB6 ITGA5 TP53BP2 PDGFRA NEFM CLTB NRP2 ARHGEF11 MAFK GPATCH8 CDH13 CHRNA1 TMED2 SCYL1 COX10 TNFRSF25 RXRG ITGB4 PTPN1 PCM1 CST6 DRD5 RAC1 AKAP13 PSMA1 TNFSF4 RAB21 MAP3K5 TAF9 MYC APEX1 GRB7 USF2 CD8A E2F1 GSTO1 CTNNB1 GSTM3 IL13RA2 ESR1 SPEG MYCN IRF5 ACTR2 IGFBP7 VPS9D1 PTPN9 CKS2 HSPBP1 EPAS1 IGF1R MGMT SST ACVR1 PAPPA CFLAR PTPN13 MYBPH LAMA3 PFN1 ITGAL RHOB SMAD2 CD180 HIF1A MME GFRA2 CNN1 NGFR DUT TSHR ANXA5 ACYP1 RAD50 TIMP1 AKT2 SPRY2 ITPKB BMAL1 SMC3 TWF1 PLD2 CREM CYTIP ACAA2 FMO1 CNTN2 CRYBA4 CALR AKR1C3 BMP7 NFATC4 PIP5K1C BCL2L2 MT1H CCNC PRNP SSR4 GCHFR FDX1 GRIN2C RPL5 CALU FGG CCNB1 ST8SIA1 MAPK1 FOSL1 CCR1 GTF2E2 PTPRB CDKN1C ITGA3 COL6A1 ITPR3 CLIC3 BAX GPI RPS6KB1 EEF1G DAXX MAPK8 PRKD1 CRABP2 EPOR SH3BP2 MMP14 SYT5 PPP3CC RPS19 POLD2 BRCA1 ENTPD6 VEGFA CX3CR1 PPP2R3A FASTK GABBR1 RAC3 AURKA ZEB1 PLIN2 PTGER2 PRKAG1 CDH8 CCND1 RIT1 ZMYND8 ACOX1 UBB SLC1A5 GABPB1 CNR1 PRKCB PTPRO RIPK1 GOT1 MVK MPG STXBP3 IL24 PDIA3 PKIA SOD2 CGRRF1 PTK2 TFAP2C PMS1 CDC7 PPP2R2B GADD45B GK2 PSMD2 IL23A ASAP2 NMI USP6 PAPSS1 SSBP1 EGFR G3BP2 SOD1 TNFRSF10C MEIS2 GNAI3 IFNGR2 IGFBP4 NTF3 MAPK6 PPP2CB EPHA2 PON3 CBLC ADORA2A BRCA2 RAN STK3 PRKACB RAB11A PSEN1 APOE GAD2 GIP CDK3 BRCC3 DAB2 TAGLN3 GRIA2 GAS6 GFAP ACVR2B GDF9 UFD1 NEFH ITGB5 MGST2 SELE PGR CASP3 NFYA MAP2K1 ARAF PRKAR2A SLIT1 HTR2C LOX NKX2-1 PENK CNTNAP1 NFKBIB MAPKAPK3 DNM1 CLU GADD45G ACVR2A LITAF DUSP3 PI4KB BNIP3 DAO COX7C PTK7 ABL1 PPP1R1A DUSP11 CCNI IL5RA BARD1 HAT1 CLK3 CAMK2D ZFP37 ADH5 CD86 ECHS1 MX2 HSPB3 IL10RB SYNJ2 CDKL3 GJB2 CSF1R CSNK1E DUSP14 SULT2B1 HIVEP2 DPP6 BRAF FOXJ1 RAB4A CEBPE CRYGB CREB1 HNRNPUL1 PDYN PTAFR ALOX12 ITGB2 PRDX6 CASP4 GATA6 CAPZA2 GDF10 PRKCI HRAS RALA CR2 NQO1 KCNK3 DGKA IGFBP5 NOS2 ING1 AIP RPL7A MAPK3 MERTK SH3GL2 HTR2B AP3M2 IL6 CDC25C CYP11A1 TNF PDE1A DYRK3 MAP2K2 PSEN2 FOXK2 INPP5E NRAP VIM CDK16 CASP7 PRKACA ARID4A CSF3 RGS5 EPHB3 CYP17A1 RPS6KB2 BCL2 MOV10 PREP ERBB2 ACO2 NPY1R RRM1 DYRK4 STK10 GRIK2 PAK2 ARHGEF1 GTPBP6 PTK2B CAMK1 EFNB2 CYP2E1 RPS6KA1 ABCB4 LGALS7 KARS1 PRDX4 SLBP CRYBB1 MGAT3 ITPA MFN1 BCAN TRAF2 ATF2 ERGIC3 SREBF1 GABRD MDK FGFR3 PDK2 PDGFRB ALCAM GRIK1 BTG3 HLA-DQA1 MATK SLC67A1 SMN2 RGS4 TPR MAOA IRF6 DRG1 PASK GNG10 ALDH3A1 MTM1 PIK3CA OLIG2 DRD2 MBP RPS25 CD68 SRP72 OPCML RIN2 NEFL CDK8 SSR1 THRA SLC6A12 COX5A STAT2 FKBP1A GSR SH3GL3 PRKAG2 RPL10A FAP TAF12 CRH DLG4 STK38 TOMM34 NR1H3 ACTB AGTR1 CASP1 ITPK1 ERCC5 CSF2 VAMP2 PIP4K2A APCS GGT5 NKX2-5 GRM3 COL3A1 UCP3 HSPA4 DEFB1 MSI2 COL6A3 RPA2 CD28 GABPA VEGFD RAD18 NFE2L1 HLA-C FOXF1 NDUFB10 MARCKS COPS5 CLK1 PRKCH G6PD CXCR6 PTPRF TNK2 PAK3 TXN2 AMPH HRK KAT6A CSPG4 CHD1 MAP2K7 FOS SPP1 PRKDC HSPA1A HSF4 ZNF32 FBP1 TIE1 CASR PDE1B CHRFAM7A ZBTB43 RHOG PPP1R12A SRC MET AKAP1 GTF2H2 RAB6A PSMC3 CRIP1 EPO EPS8 IRF7 RBL2 NR2F2 DCC ATP5PF PI4KA GABRG2 LTBR WDR83OS IL7 MAP3K10 NET1 ABCF1 MMP1 PSMG1 CCL7 ALDH1A1 GJB1 GATA1 BAP1 UBD PPP6C MAP4 TNFRSF1B CNGA1 CXCL2 DDX1 HSPA6 TGFB1I1 KCNB1 MAPK9 GRB2 PTGS1 PTPRA CYP2A7 CSDE1 ABCA4 NFKBIE FGFR4 CFB CIAO1 TGFA INPP4B NDUFB7 FSCN1 CAPG POLL DEFA5 MGST1 LCAT TNXB LTA XRCC5 LAMP1 SERPINA6 CASP9 DUSP8 APOD RCVRN RPS6KA4 SNRPE BLMH ATP6V1C1 FZD1 CIT COL2A1 BDNF KIF1A PLCB4 MNAT1 PRKCG KPNA1 ACVR1B CDKN2B FMO4 PCSK2 GHR COX6B1 HLA-DQB1 PTP4A1 FGF7 CD47 AKAP6 CXCL13 RPL23 LIF HSP90AB1 RLF SDHD PTGDR ROS1 IRF4 JAK3 IRS2 TNFRSF6B SULT1A1 HMGB1 FGFR2 EML1 ABCC4 SHBG DAPK1 IRF1 VARS2 TGFB1 SIM2 ZNF358 CHRNE PTPRG LAMC2 CNKSR1 UBE2N CCNA2 RPS6 AKT1 FH OSM MDH2 RIT2 MTF1 ST6GAL1 RPL27A NRXN2 HTATIP2 CXCL1 RCAN1 NAE1 CXCR2 CCL23 FBLN2 UCHL1 RAB2A KRT8 TIA1 KCNQ2 CALM2 NME3 CFP TM2D2 SYK MAP2K4 AKAP12 NCF4 NFIX SMAD3 METAP2 SP100 NHERF2 BUB1B CCL3 SOS2 FBN1 ACO1 PSRC1 HMGCS2 TSPAN8 SUMO1 TAT GDF15 GTF2F1 PRKAR2B POU2AF1 HMBS PTPRR FGF4 TREX1 BMPR2 ICAM5 P2RY6 MT3 VTN PLCG2 CCNK ENO1 HTR6 MKNK1 RARB CPN1 GPR19 SHC1 FTH1 TOMM40 IRF9 MAPK7 ITGA1 GABRB1 FAS RAB40A CLIC1 CDH12 CSF3R ZNF43 EP300 NPM1 RAC2 CREBBP PPP1R2 BIK KCNJ8 SERPINI1 GTF2I LTBP2 SERP1 MAP3K8 TRADD ITGA7 RRAD CDC25A AIF1 TERF1 PAPSS2 RECQL4 ANXA1 RANGAP1 CCNF MFNG STK24 LTBP1 ENC1 CAV2 ITSN1 PTEN AZIN1 MAPKAPK2 CLIP1 NEK4 ADH1B CALD1 GRIA1 CHEK1 TRD ABCD2 SERPINE1 PPP1CB BABAM2 CCND2 MORF4L1 ENO2 EDNRA CKMT2 GCLM PPP1R7 SCD PVR PMVK NAPG PPP2R5C FGFR1 CDC42 IRF8 STK25 RANBP9 ABCC3 TUBA4A ORC3 HLA-DOB NR2F1 PKD2 ADAM9 ENPP2 PDE1C FXYD2 KCNK1 PTGS2 SLC22A6 TNFRSF8 HLTF TMSB10 IL27RA RRAGB CRYM TAF4 CX3CL1 AMD1 PIK3CG MYBL2 TNFRSF11A ASNS SMN1 TRIP10 BAK1 IQGAP2 TTLL5 PPIG SEMA4D CARTPT CD40 KLRK1 CHUK PPP4C MCL1 PKMYT1 TNFRSF10B XRCC1 PGLS VCAM1 NGF PSMA2 OPRK1 CYP2C9 IL4R DLX4 IGFBP3 DPF2 UBE2B GMNN BMP1 AVPR1A PTGES3 FXN NFIC MPPED2 FLT4 RFC4 PRKCA PTPRN2 SLC25A12 MIF AP1S2 PXN PPP2R1A RPS6KA3 PHLPP1 CDH17 NR1H4 POLG2 FGF2 NEDD8 TXLNA MYBBP1A UQCRFS1 THBD MSMB IL11RA IMMT ADSL LUM FGF1 NEK1 RAB3A SULT1C2 ITSN2 STX8 ISG20 DPYSL2 TANK MTIF2 EPHA4 ITGB1 FKBP1B BIRC3 GYG1 PITX1 GSK3B PAX8 VASP ABCB11 PRKCZ TNFSF10 PPP3CA SAV1 COL10A1 XRCC2 MAP3K14 STK4 IGFBP6 HSD17B10 CASP10 CHRM1 UBE2C IL1B TXN GRIN1 TIMM17A PHLDA2 UBE2A ADORA3 HNRNPH3 FMOD RARG TWF2 CHL1 TK1 CYP2D6 TNFRSF10D EIF2AK2 NDUFA1 HSPB1 MST1R ELK1 E2F2 ODC1 ERCC6 DGUOK RAF1 MAP2K6 PTGES ATF6 ELF2 TFDP1 HSF2 SLC26A3 PPIF GAK TFAP2B GPLD1 HMGB2 SSRP1 ADGRE1 CDH1 ZFYVE9 ITGA8 NR3C1 USP8 JUN EHD1 BECN1 CYBB GDF1 IQGAP1 ATM TYRO3 NRAS CDC27 RXRB ETF1 MAPK14 TNC VRK2 PSTPIP1 WEE1 CISH XPC GTF2H1 IFNGR1 AFP SLA GPX1 CSE1L GP2 GSTA2 GTF3C3 TGFBR2 PPP4R1 SDC4 CUL3 RNF5 VAMP4 CASP6 MCM5 EPHB2 CLNS1A RAB9A RYK LATS2 PRL C5AR1 ADRB2 SF3A1
